Paper: PMC8511983
Source: Rummagene, which extracts columns of genes from supplementary tables. Genes are given as human symbols even where the study used another organism, and not in the table's order.

Column: sensors-21-06393.nxml--No
Caption: dataset was obtained assuming real-world conditions (e.g., flat walkway and field tracks on campus). **Table 7**  Data acquired for the blind test with each duration displayedC0C1C2C3C4C5C6C7C8C9C10C11C12C13C14C15C16C17
Genes (10): C2 C12orf57 C9 C4A SUPT20H C5 PLAC8 C6 C7 C3
